Paper: PMC10914898
Source: Rummagene, which extracts columns of genes from supplementary tables. Genes are given as human symbols even where the study used another organism, and not in the table's order.

Column: 11033_2023_Article_9088.nxml-Table_1-Loci
Genes (5): GAPDH, HSPA1A, KLF4, NR4A1, ZBTB16

Column: 11033_2023_9088_MOESM2_ESM.xlsx-Sheet_1-Unnamed_2
Genes (412): ABHD17A, ABI3BP, ABLIM3, ACAN, ACSF3, ACTR2, ADAM22, ADAMTS15, ADAMTS16, ADD1, AGA, AGAP3, AHDC1, AHI1, AKT1S1, AKT2, ALB, ALCAM, ANKRD11, ANKS1A, ANLN, ANP32E, ANXA8, APBA3, ARHGAP32, ARID1A, ARL5A, ARMC5, ARRDC3, ASAH1, ATF5, ATF7IP, ATG2A, ATP2A1, ATXN7L2, ATXN7L3, AXIN1, BAHCC1, BAHD1, BCAM, BCLAF1, BGN, BRAT1, C19orf47, C4A, CABLES2, CACNA1S, CAMSAP1, CBFA2T3, CC2D1A, CCDC112, CD109, CD93, CDC42EP1, CDC42EP2, CDH15, CDIP1, CDR2L, CENPE, CEP126, CEP131, CEP290, CES3, CFAP418, CFB, CFH, CHRNA3, CKMT2, CLDN1, CLIP2, CLUH, CNIH3, CNOT12, CNTN1, CNTN5, CNTROB, COBL, COL4A1, COL4A2, COL8A1, CPM, CPNE8, CPXM2, CRABP1, CRAT, CREB3L1, CRISPLD1, CRY2, CSDC2, CSRP1, CTIF, CTPS1, CTSK, DAB2IP, DAGLA, DAXX, DEDD2, DENND2B, DENND4B, DHX34, DKK3, DPT, DTX4, DVL2, DYRK1B, DYSF, ECRG4, EFCAB7, EGFR, EIF4EBP1, ELL2, EML5, ENPP1, EPAS1, EPHA7, ERBIN, ERF, FAAP100, FAM111A, FAM131C, FAM171B, FAM193A, FAM3C, FAM78A, FANCA, FASTKD2, FBN3, FBXL4, FBXO31, FLNC, FLRT3, FNDC1, FOS, FOXK1, FOXK2, FRZB, FZD10, FZD4, GAK, GBP2, GNA11, GPAT4, GPCPD1, GRIN3A, GSE1, GTF2IRD1, H2AC16, H2AC20, H2BC9, H4C1, HAPLN1, HDAC7, HDGF, HEYL, HIF3A, HIP1, HLX, HSF1, HSPH1, IGF2R, IGFBP6, IKBIP, IPO4, IRAK1, IREB2, IRF2BPL, IRS1, ITGA5, ITGAV, ITGB1, ITGBL1, JMJD1C, KATNB1, KCNH2, KCNT2, KERA, KIAA1328, KIF1A, KIF20B, KIFAP3, KIT, KLF4, KMT2B, LENG8, LETM1, LFNG, LGI1, LGI3, LIMS2, LMO1, LRIG3, LRP5, LRRC32, LRRTM3, MAN2A2, MANEA, MAP1S, MAP2, MAP2K2, MAPK8IP3, MATN4, MAZ, MED25, MEGF8, MEN1, METTL4, MISO1, MKI67, MMP16, MOB1A, MRPS2, MRTFA, MSC, MT-CO3, MT-CYB, MT-ND1, MT-ND2, MTHFSD, MTMR10, MTSS2, MYBBP1A, MYBL2, MYH1, MYH7B, MYL9, MYO18A, MYO5A, MYOM3, NARF, NAV1, NCK2, NCKAP5L, NCLN, NDUFV1, NDUFV3, NECTIN1, NELFA, NFKBIB, NLGN1, NME7, NOTCH3, NR2F6, NR4A1, NTN1, NUCB2, NUMA1, NUP62, OAS2, OBSL1, OGDH, OLFM4, ORC3, OSBPL5, OSTN, PACS1, PALLD, PAPSS2, PARP8, PCBP1, PCDH1, PCDH12, PCSK1N, PDIK1L, PEG3, PER1, PGLS, PHRF1, PIK3C2A, PLCB4, PLCD3, PLEKHH3, PLXNA2, PMAIP1, POLD1, POLI, POT1, PPARD, PPP1R12B, PPP2R5B, PPP6R1, PRDM15, PRKD2, PRKG1, PROB1, PTOV1, PXDC1, RAB11FIP3, RAB11FIP5, RAB27A, RAD21, RALGDS, RAP2C, RARA, RBM14, RBM38, RBPJ, RCOR2, RGMA, RHBDF1, RHOB, RNF40, RNPEPL1, ROBO4, RPS6KA2, RREB1, RRP12, RRP8, RXFP1, RYR1, SART3, SBF1, SCAF1, SCD, SDK2, SEC14L1, SELENOO, SEMA5A, SH2B1, SH3BP2, SH3RF1, SHANK3, SKIL, SLC16A7, SLC1A5, SLC22A23, SLC25A22, SLC29A4, SLC35A4, SLC38A10, SLC4A2, SLC75A1, SLITRK6, SLPI, SLX4, SMG9, SMIM14, SMTNL2, SNX14, SPINDOC, SPPL2A, SPRY4, SRL, SRM, SRPK3, SRRM2, SRSF5, STIM1, STK38L, STRN4, SUPT5H, SUSD6, SYMPK, SYNPO2L, TADA2B, TAF1D, TBC1D10B, TBC1D7, TBX2, TCOF1, TEAD3, TEAD4, TENT4A, TEPSIN, TESK1, TF, TGFB2, TGM2, TM7SF2, TNK2, TNMD, TNRC18, TNS2, TONSL, TRABD, TRMU, TUBA1C, UACA, UBE2J2, UBE2O, UBE2QL1, UNC5B, UNK, USP10, USP20, VAV2, VPS9D1, WDR25, WDR4, WFDC1, WSB1, XIRP1, YBX3, ZBTB16, ZBTB21, ZC3H3, ZCCHC14, ZCCHC3, ZDHHC8, ZNF260, ZNF276, ZNF316, ZNF518A, ZNF536, ZNF555, ZNF598, ZNF646, ZNF668, ZNF687, ZNF703, ZNF711, ZNF770, ZNRF3
